Gene lists read by software from the paper's tables and supplementary files (Rummagene). Names were converted to human gene symbols, whatever the organism studied; row order is not kept.

Genes (87): AASS, ADA, AFG2A, AIMP1, ALDH5A1, ALG5, AMD1, ANAPC11, AP3D1, ATG5, BCS1L, CBS, CCS, CCT3, CDC40, CDC73, CHMP2A, CHMP5, COASY, CPSF1, CRCP, CTDP1, CTNS, DARS1, DCP2, DDX6, DNM1L, DUS3L, ELAC2, ELOF1, EMC1, EMG1, EXOSC10, FH, GPT, GSR, HDHD3, HM13, HSD17B4, IGHMBP2, IMMP1L, IMPACT, LIPB, LTA4H, MED10, MED6, MRE11, MRPS9, MSH4, MSRB3, MTAP, MVD, NMD3, OXA1L, PEX13, PFDN6, PLRG1, POLD2, POLE3, POLR1C, PPP6C, PRPF19, PRPF31, RACK1, RCE1, RFC2, RPL38, RPLP0, SEC61G, SF3A3, SHQ1, SNW1, STIP1, STT3B, SURF1, TBCE, TMA7, TMEM97, TPK1, TRMT44, TRRAP, TUBGCP3, UMPS, UPF2, UROS, USP39, YRDC
Column: 1471-2164-9-442-S2.xls-Sheet1-Unnamed_2
Caption: genes (C1) were obtained by finding neighboring downstream genes preserving orthology [see Additional file **2**]  Additional file 2C1 control data sets for Figure 2. The presence (presence = "1", red) or absence (absence = "0") of promoter-proximal (± 600 bp) E(CG) sites within downstream control genomic loci (C1) is indicated  Click here for file

Genes (254): AAMP, AATF, ABCF1, ADAT1, ADAT2, AHR, AKAP1, ALDH6A1, APOLD1, ATIC, ATP6V1H, BICC1, BLM, BLOC1S1, BMS1, BORCS6, BRIX1, BYSL, C19orf47, C1QBP, CAD, CCDC6, CCDC86, CDC73, CEBPZ, CFAP157, CHCHD4, CLN3, CLPTM1L, CNTROB, COG1, COX20, CRAMP1, CTNNBL1, CTU1, DCAF13, DDOST, DDX18, DDX24, DDX27, DDX31, DDX4, DDX51, DDX52, DDX54, DHCR7, DHODH, DHX35, DHX37, DKC1, DNAJC7, DPH2, DPH5, DPM3, DUS3L, DUS4L, EBAG9, EBNA1BP2, EEF1E1, EIF3J, EIF4A3, ELP3, ESF1, EXOSC1, EXOSC2, EXOSC3, FARSB, FCF1, FTSJ3, GAR1, GK5, GNG10, GNL2, GPATCH4, GRHPR, GRWD1, GUF1, HEATR1, HEATR3, IMP4, INTS3, JMJD6, KLF15, KLHDC4, LIG3, LONP1, LRPPRC, LSM1, LTV1, LYAR, LYST, MAK16, MAX, MBIP, MCCC2, MCRIP2, MED26, MEN1, METTL25B, MLX, MNT, MOB2, MRPL16, MRPS18A, MRPS18B, MRPS33, MRTO4, NAA38, NADK2, NAT10, NCOA5, NDUFAF4, NDUFAF5, NFX1, NGLY1, NHP2, NIFK, NIP7, NLE1, NMD3, NOB1, NOC2L, NOC3L, NOC4L, NOL10, NOL11, NOL6, NOL8, NOP10, NOP14, NOP53, NOP56, NOP58, NR6A1, NSUN7, NUP188, NUP88, NUS1, OLA1, ORC2, PAQR3, PDCD11, PDCD6IP, PES1, PFAS, PFDN2, PGGHG, PGGT1B, PIGM, PNO1, POLR1B, POLR1C, POLR1E, POLR2I, POLR3A, POLR3D, POLR3H, POLR3K, POLRMT, POP1, POP7, PPAN, PPIH, PRDX4, PRMT3, PTDSS1, PUS1, PUS7, PWP1, PWP2, QTRT2, RAD51D, RBM19, RBM28, RBM34, REXO2, RIOK1, RIOK2, RIOX2, RMND1, RMP64, RPF1, RPF2, RPL11, RPL4, RPL8, RPP25, RPS24, RPUSD2, RRP12, RRP15, RRP8, RRP9, RRS1, RSPH3, RTCA, RTF1, SAE1, SDAD1, SDF4, SELENOH, SETD4, SF3B1, SLC25A32, SLC30A7, SLC33A1, SMYD4, SNU13, SPTY2D1, SRM, SSB, SSRP1, SURF6, TAF8, TEX10, TFB1M, TFB2M, TIMELESS, TIMM10, TIMM44, TMEM91, TRIP13, TRIP4, TRMT1, TRMT2A, TRMT5, TRUB2, TSR2, TYSND1, UBE4B, UBXN1, UMPS, URB1, UTP11, UTP15, UTP20, UTP3, UTP4, UTP6, VPS29, VPS33A, WDR12, WDR18, WDR3, WDR36, WDR43, WDR46, WDR74, WDR75, WDR89, WT1, YPEL5, ZNF593, ZNF598
Column: 1471-2164-9-442-S1.xls-All_Genes-Human_Gene
Caption: overwhelming majority of confirmed Myc targets contain E(CG) near the transcriptional start site (TSS) [**1**]  Additional file 1Catalog of E(CG)-bearing promoters by genome and gene function. All fly genes matching the fly RiBi promoter architecture (see Methods), or else constituting the fly ortholog to a yeast nucleolar or RiBi gene is listed. For each such fly gene, the corresponding ortholog (human, nematode, and yeast) or closest 1-to-1 homolog (cnidarian, choanoflagellate) is listed along with the presence (1, red) or absence (0) of E(CG) within 600 bp of the annotated start site. The E values scores for BLASTP matches in the Nematostella and Monosiga genomes are given in parentheses for all matches with E <e - 5. Matches below e-10 are highlighted in yellow. Boxes containing N/A indicate the presence of the cis-element could not be addressed because a distinct 1-to-1 ortholog could not be identified. Red highlighted yeast genes were listed as RiBi genes in a recent comprehensive review of eukaryotic ribosome biogenesis [56]. C2 control data sets are shown where applicable  Click here for file

Genes (119): AATF, ADAT2, ALG1, ATOH1, BLZF1, BMS1, CDC73, CHCHD4, CTU1, DDX47, DKC1, DPH2, DPH5, DUS3L, DUS4L, EBNA1BP2, ELP3, ESF1, EXOSC1, EXOSC3, EXOSC4, FASTKD4, FAT2, FCF1, GAR1, GRWD1, HAS1, HEATR1, IMP4, ISCA1, KCNH2, KRI1, LTV1, MAK16, MBD5, MPHOSPH10, MRTO4, NAF1, NGLY1, NHP2, NIP7, NMD3, NMRK1, NOB1, NOL6, NOP10, NOP14, NOP2, NOP53, NOP58, NSA2, ORC2, PDCD11, PEX5, PFDN2, PIM1, PNO1, POLR2I, POLR3A, POLR3D, POLR3E, POLR3K, POP1, POP7, PPARD, PUM3, PUS1, PUS7, PWP1, PWP2, RBM28, RIOK1, RIOK2, RPA2, RPA3, RPF1, RPF2, RPH3AL, RPL8, RRP1, RRP12, RRP15, RRP8, RRP9, RRS1, RSL24D1, RTF1, SF3B1, SIK1, SNU13, SOFU1, SRP72, SRSF5, SUPT16H, SURF6, TGFBR1, TIMM10, TIMM17A, TIMM44, TMA16, TRMT1, TRMT5, TRUB1, TSR2, URB1, UTP11, UTP15, UTP20, UTP23, UTP3, UTP4, UTP6, VPS29, VPS4B, WBP1, WDR12, WDR36, WDR43, WDR46
Column: 1471-2164-9-442-S1.xls-All_Genes-Yeast_Gene

Genes (8): ALG1, HAS1, MRTO4, NOP14, NOP58, SNU13, TRMT1, VPS29
Column: 1471-2164-9-442-S1.xls-Conservation_4-Conservation

Genes (17): ATIC, BYSL, DDX18, DDX4, DDX52, DHX37, LYAR, MCCC2, MRTO4, NOP14, NOP58, OLA1, PRMT3, SLC25A32, SNU13, TRMT1, VPS29
Column: 1471-2164-9-442-S1.xls-Conservation_4-Unnamed_4

Paper: PMC2570694
